Paper: PMC7179860
Gene lists read by software from the paper's tables and supplementary files (Rummagene). Names were converted to human gene symbols, whatever the organism studied; row order is not kept.

Column: pone.0229593.s009.docx-0-A_Meta-cohort_N_587
Caption: the IDH2 gene were more frequently observed in the HSC subtype (p = 0.015; **S8A Table**)  MAGS subtype-specific mutation patterns.(DOCX)  Click here for additional data file
Genes (68): ABCA12, ELF1, ATXN7L1, ETV6, PHF12, ASXL1, MET, NF1, RORC, NRAS, MYC, TCF4, PHF6, IDH2, DNMT1, JAK3, NSD1, RINT1, RUNX1T1, IDH1, KDM2B, PDGFRA, SF3A1, KDM6A, CBLC, EGFR, DNMT3A, SF1, MN1, ACTR5, STAG2, NLRP1, RUNX1, GATA2, U2AF2, KIT, MMD2, TP53, BCOR, CTNNA1, MECOM, FLT3, KRAS, WT1, EP300, STK17B, NPM1, GNAS, ARHGAP26, PTPN11, CREBBP, CEBPA, ZEB2, ATRX, JAK2, SRPK2, SRSF2, SF3B1, SH2B3, RAD21, EZH2, NUP98, RAD50, TET2, KDM5A, CDH1, CBL, TET1

Column: pone.0229593.s006.docx-0-A_Top_10_DEGs_for_HSC_vs_Rest; pone.0229593.s006.docx-0-A_Top_10_DEGs_for_HSC_vs_Rest_1
Caption: the GMP and MEP subtypes overlapped (HBD, ALAS2, SPTA1, KLF1, EPB42, AHSP, and SELENBP1; **S5A–S5C Table**)  Top differentially expressed genes.(DOCX)  Click here for additional data file
Genes (23): HBD, LPIN1, RNASE3, AZU1, AP2S1, KLF1, SLC4A1, DAPK1, SIRPA, HEMGN, P4HB, SELENBP1, ANK1, TST, HBB, SPTA1, KCNH2, MID1IP1, GUSB, AHSP, RNH1, ALAS2, EPB42

Column: pone.0229593.s005.docx-0-Ensembl_Gene_ID; pone.0229593.s005.docx-0-HGNC_Symbol
Caption: The MAGS classifier with the smallest deviance determined by cross-validation consisted of 92 genes (**S4 Table**)  List of predictive genes defining the myeloid progenitor cell subset-associated gene signatures.(DOCX)  Click here for additional data file
Genes (88): S100A8, NR4A2, PCDH9, SERPINB10, PFN1, BLNK, VPREB3, KCNH2, TIFAB, CARM1, MNDA, HBB, PF4, CST7, PRTN3, GBGT1, ITGAL, AHSP, TASL, F13A1, VCAM1, KCNE5, ITGA2B, TCEAL2, IRF8, GPAT3, EGR3, FHL2, ANXA2, YWHAE, LGALS1, MND1, MAFF, CNRIP1, CACNA2D3, NMU, MPEG1, HLF, TUBB2A, SMARCB1, NPW, TRIB2, EVI2A, CXCR4, CTSH, TLN1, ANK1, TIPARP, RGS1, TNFAIP3, TRAPPC1, FLT3, HBD, MYH10, CXCL2, AREG, CSTA, KLF1, CRHBP, SPTA1, CRYM, CD69, CALR, LYZ, CSF1R, PKN1, KCNK5, TRIM22, SLC10A4, RBPMS2, VSTM1, SELENBP1, DDIT4, ELOVL7, PRKG2, AZU1, PTGS2, MMRN1, PPP1R14A, RNF182, MS4A3, APOC1, MPO, JCHAIN, HEMGN, GLIPR1, ADRB2, CXCL8
